Paper: PMC11568215
Gene lists read by software from the paper's tables and supplementary files (Rummagene). Names were converted to human gene symbols, whatever the organism studied; row order is not kept.

Column: 41598_2024_Article_76569.nxml-Table_8-Function
Genes (5): F5 F3 F2 ATP5PF F7

Column: 41598_2024_Article_76569.nxml-Table_9-Function
Genes (5): F8 F11 F9 F10 F12
